Paper: PMC7678224
Source: Rummagene, which extracts columns of genes from supplementary tables. Genes are given as human symbols even where the study used another organism, and not in the table's order.

Column: 12977_2020_544_MOESM4_ESM.xlsx-Sheet1-Gene_Symbol
Caption: and P2ry12 and indicate their positions in the similarity plot with black lettering [37, **4**]  Additional file 4: Table S2. Listing of fifteen selected microglial genes relevant to Fig. 5
Genes (15): C1QA, C1QB, C1QC, C3, CSF1R, CX3CR1, GPR84, OLFML3, P2RY12, SALL1, SLC2A5, SPP1, TGFBR1, TMEM119, TREM2

Column: 12977_2020_544_MOESM2_ESM.xlsx-Micoglia_Signature-Feature
Caption: results from the current study as iPSC-MG1 and those from the Blurton-Jones laboratory as iPSC-MG**2**  Additional file 2: Table S1. Table of 780 microglia-enriched genes as outlined in the text, related to Fig. 4b
Genes (644): A2M, AANAT, ABCA1, ABCB4, ABCC4, ABHD15, ABI3, ACKR2, ACP3, ACRBP, ACSM5, ADAM28, ADAMTSL4, ADAP2, ADCY7, ADGRE2, ADGRG5, ADORA3, ADPGK, ADPRH, ADRB2, AGAP5, ALOX5, ALOX5AP, ALPK1, ANG, ANKRD22, ANKRD44, ANXA2R, AOAH, APBB1IP, APOBR, APOC2, APOC4, ARHGAP15, ARHGAP25, ARHGAP27, ARHGAP30, ARHGAP9, ARID3A, ARL11, ARL5C, ARRDC5, ASGR2, ASXL2, ATM, ATP8B4, B3GNT5, B4GALT1, BCL2A1, BCO2, BHLHE41, BIN2, BLNK, BMF, BMP2K, BNC2, BTAF1, BTBD19, C16orf54, C19orf38, C1QA, C1QB, C1QC, C1orf162, C3, C3AR1, C5AR1, C5AR2, C5orf58, CABP4, CACNA2D4, CAPNS2, CARD11, CARD14, CARD6, CARD9, CASP1, CASP10, CASP4, CASP8, CC2D2B, CCDC18, CCDC200, CCDC88B, CCL20, CCR1, CCR5, CCRL2, CD14, CD180, CD1D, CD226, CD274, CD300A, CD300C, CD300LB, CD300LF, CD33, CD37, CD4, CD53, CD58, CD68, CD69, CD83, CD84, CD86, CD93, CDCP1, CEACAM21, CEBPA, CEP135, CEP295NL, CFAP74, CGAS, CH25H, CIITA, CISH, CLDN7, CLEC17A, CLEC19A, CLEC2D, CLEC4A, CLEC5A, CLEC7A, CMKLR1, CMTM6, CMTM7, CNTRL, COL8A2, COLGALT1, CPED1, CPVL, CREB3L2, CSF1R, CSF3R, CTLA4, CTSC, CTSS, CX3CR1, CXCL16, CXCL8, CYFIP1, CYP2S1, CYTIP, CYTL1, DAB2, DAPP1, DDI2, DDX60L, DEF6, DENND1C, DENND2D, DENND3, DHRS9, DISP1, DLEC1, DOCK2, DOCK8, DOK3, DPEP2, DPP4, DPYS, DSC2, DYNLT4, DZIP1L, EBI3, EBLN2, EGR2, ELF1, EMB, EML4, EPSTI1, ERAP2, ERN1, ERP27, EVI2B, F2RL1, FAM111A, FAM177B, FANCD2, FBP1, FCAR, FCGBP, FCGR1A, FCGR2A, FCGR2C, FCGR3A, FCGR3B, FERMT3, FFAR4, FGD2, FGD3, FGF20, FGL1, FGL2, FHOD1, FIRRM, FKBP5, FMNL3, FMO4, FOLR2, FOSB, FPR1, FPR2, FRRS1, FUT4, FYB1, GAL3ST4, GALNT4, GAPT, GBGT1, GCNT2, GHRL, GIMAP2, GIMAP8, GLIPR1, GMIP, GNGT2, GPR132, GPR160, GPR183, GPR65, GPR84, GPRIN3, H2AC20, H2AC21, H2AC7, H2AC8, H2BC18, H3C4, H4C5, HACD4, HAMP, HAVCR1, HAVCR2, HCLS1, HELB, HFE, HHEX, HK2, HK3, HLA-DQA1, HLA-DQB1, HLA-DRB5, HLX, HPGDS, HPSE, HSPA6, HTR2B, IER5, IFI16, IFI30, IFNGR1, IFNLR1, IGF2BP3, IGSF10, IGSF6, IKBIP, IKBKE, IKZF1, IL10, IL10RA, IL12RB1, IL15RA, IL16, IL18, IL1A, IL1B, IL1RAP, IL1RN, IL4I1, IL4R, IL6R, INKA1, INPP5D, IRAG2, IRAK2, IRAK3, IRF5, IRF8, ITGA9, ITGAL, ITGAM, ITGAX, ITGB3, ITGB7, ITPRIPL1, ITPRIPL2, JAK2, JAK3, KBTBD12, KBTBD8, KCNE3, KCNJ5, KCNK13, KCNK6, KCNMB1, KCTD12, KLHL6, KYNU, LAIR1, LAPTM5, LAT2, LCP1, LCP2, LHFPL2, LILRA2, LILRB1, LILRB3, LILRB4, LIPC, LIPG, LMNTD2, LNPEP, LPAR2, LPAR5, LPAR6, LPCAT2, LRCH1, LRCH3, LRRC25, LRRK1, LTB4R, LTB4R2, LY75, LY86, LY96, LYL1, LYVE1, LYZ, M1AP, MAF, MAMDC2, MAML3, MAP3K8, MAP4K1, MERTK, MGAT4A, MILR1, MIS18BP1, MISFA, MKNK1, MLKL, MMP14, MMRN1, MNDA, MPEG1, MR1, MRC1, MRC2, MS4A14, MS4A4A, MS4A6A, MS4A7, MSLN, MSR1, MYC, MYO1F, MYO1G, MYO7A, MYOF, N4BP2, NABP1, NAIP, NBPF8, NCF1, NCF2, NCKAP1L, NCMAP, NFKBID, NFKBIZ, NHLRC2, NIBAN1, NLRC4, NLRC5, NLRP1, NLRP3, NPL, NRROS, NUAK2, OAS1, OLFML2B, OLFML3, OLR1, OR52N4, OTUD1, OTULINL, OXER1, P2RY12, P2RY13, P2RY6, P3H2, PAG1, PALD1, PARP14, PARP15, PATL2, PCED1B, PDCD1LG2, PDE3B, PEAK3, PIK3AP1, PIK3CG, PIK3R5, PIK3R6, PLA2G4A, PLA2G7, PLAC8, PLAG1, PLAU, PLAUR, PLBD1, PLCB2, PLCG2, PLD1, PLD4, PLEK, PLK3, PLVAP, PLXDC2, POC1B-GALNT4, POMK, PPP1R3B, PRAM1, PRDM1, PROX2, PRRG4, PSTPIP2, PTAFR, PTCRA, PTGER4, PTGS1, PTGS2, PTPN6, PTPRC, PTPRJ, PUS10, PYGL, RAB38, RAB39A, RAPGEF6, RASAL3, RASGRP4, RASSF10, RBM47, RCN3, REEP4, REL, RESF1, RGL3, RGS1, RGS18, RGS2, RHBDF2, RHOH, RIPK3, RNASE2, RNASE3, RNASE6, RNASET2, RNF122, RNF125, RNF149, RNF213, RNFT1, RPGRIP1, RPS6KA1, RREB1, RTTN, RUNX2, RYR1, S100Z, SALL1, SAMD9, SAMD9L, SCIMP, SCIN, SELL, SELPLG, SERPINA1, SERPINB9, SERPINF2, SFMBT2, SFT2D2, SFXN2, SGK1, SH2B3, SH3TC1, SIGLEC10, SIGLEC11, SIGLEC14, SIGLEC16, SIGLEC5, SIGLEC7, SIGLEC8, SIGLEC9, SINHCAF, SIRPB1, SIRPB2, SKIL, SLA, SLC11A1, SLC16A3, SLC16A5, SLC1A5, SLC2A5, SLC2A9, SLC37A2, SLC4A7, SLC60A2, SLC67A1, SLC7A7, SLCO2B1, SLFN12, SMIM35, SNX20, SOAT1, SOCS6, SORL1, SP100, SP110, SP140, SP140L, SPATA13, SPI1, SPN, SPNS3, SPP1, SPPL2A, SRGAP2B, SSH2, ST14, ST6GAL1, ST8SIA4, STAB1, STAMBPL1, STARD5, STAT5A, STEAP3, STING1, STX11, STXBP2, SUCNR1, SUMO4, SUSD3, SUSD6, SYK, SYT6, SYTL3, TAGAP, TAL1, TAS2R5, TBC1D2B, TBX19, TBXAS1, TCIRG1, TENT5A, TEP1, TFCP2L1, TFEC, TGFBR1, TGFBR2, THEMIS2, TIFA, TIGD4, TIMM23B, TLR1, TLR10, TLR2, TLR3, TLR4, TLR5, TLR6, TMC8, TMEM106A, TMEM119, TMEM150B, TMEM154, TMEM156, TMEM236, TMEM255B, TMEM273, TMEM52B, TMEM86A, TMIGD3, TMPPE, TNFAIP3, TNFRSF10A, TNFRSF10B, TNFRSF10C, TNFRSF10D, TNFRSF11A, TNFRSF12A, TNFRSF1B, TNFSF13B, TNFSF18, TNFSF8, TOR4A, TRAF3IP3, TREM2, TREML1, TRIM22, TRIM34, TRIM38, TRIM6-TRIM34, TSSK4, TTF2, TUT7, TVP23C, UBA7, UHRF1, UNC93B1, USP53, USP6, VAV1, VENTX, VNN2, WDFY4, WNT2B, WNT5A, XIRP1, ZBTB26, ZBTB37, ZC3H12A, ZC3H12D, ZFP36L2, ZMYND15, ZNF121, ZNF124, ZNF141, ZNF267, ZNF460, ZNF600, ZNF660, ZNF808, ZNF816, ZNF816-ZNF321P, ZNF846, ZNF85, ZNF888, ZNF90, ZNRF2

Column: 12977_2020_544_MOESM2_ESM.xlsx-HIV_Specific_Factors-Feature
Genes (19): APOBEC3F, APOBEC3G, BST2, CCR5, CD4, CXCR4, HAVCR1, IFITM1, IFITM2, IFITM3, MARCHF2, MARCHF8, MX2, SAMHD1, SERINC3, SERINC5, SIGLEC1, SLFN11, TRIM5
